Paper: PMC7272272
Gene lists read by software from the paper's tables and supplementary files (Rummagene). Names were converted to human gene symbols, whatever the organism studied; row order is not kept.

Column: v1.xml-Table_2-TLR
Genes (5): TLR4 CCL2 TNF TLR5 TLR7
